Paper: PMC10266672
Source: Rummagene, which extracts columns of genes from supplementary tables. Genes are given as human symbols even where the study used another organism, and not in the table's order.

Column: pgen.1010780.s015.xlsx-ASD_16p-gene; pgen.1010780.s015.xlsx-BIP_16p-gene; pgen.1010780.s015.xlsx-SCZ_16p-gene; pgen.1010780.s015.xlsx-BMI_16p-gene; pgen.1010780.s015.xlsx-IQ_16p-gene
Caption: or indicated genes with uniquely combinatorial effects. The results were strikingly different across traits (**S8 Table**)  Number of times a 16p11.2 or 22q11.2 gene is represented in a top associated pair.Tabulation of count data from Fig 2. Highlighted genes are significant single genes for each trait. Genes that are starred are disproportionately represented (count > mean + 2.5 SD).(XLSX)  Click here for additional data file
Genes (41): ALDOA, ASPHD1, BOLA2, BOLA2B, C16orf54, CD2BP2, CDIPT, CORO1A, DOC2A, FIMP1, GDPD3, HIRIP3, INO80E, KCTD13, KIF22, MAPK3, MAZ, MVP, MYL11, NPIPB11, NPIPB12, NPIPB13, PAGR1, PPP4C, PRRT2, QPRT, SEPTIN1, SEZ6L2, SLX1A, SLX1B, SPN, SULT1A3, SULT1A4, TAOK2, TBC1D10B, TBX6, TLCD3B, TMEM219, YPEL3, ZG16, ZNF48

Column: pgen.1010780.s009.xlsx-PGC-First_gene; pgen.1010780.s009.xlsx-BMI-First_gene; pgen.1010780.s009.xlsx-IQ-First_gene; pgen.1010780.s009.xlsx-SCZ-First_gene
Caption: pairwise models was in-between that of the two genes that it comprised, as expected (**S2 Table**)  Pairwise and single predictive model qualities for 22q11.2 genes.Four different model sets were created for SNP overlap (ASD and bipolar used the same PGC panel). For each pair of genes, the median of prediction qualities (R2) among tissues along with the number of tissues for which predictive models are available (which can be zero) are noted. These are compared to single-gene predictive model qualities and coding/noncoding genes are annotated.(XLSX)  Click here for additional data file
Genes (56): AIFM3, ARVCF, C22orf39, CCDC116, CCDC188, CDC45, CLDN5, CLTCL1, COMT, CRKL, DGCR2, DGCR6, DGCR6L, DGCR8, ESS2, GGTLC3, GNB1L, GSC2, HIC2, HIRA, KLHL22, LOC102724197, LRRC74B, LZTR1, MED15, MRPL40, P2RX6, PI4KA, PRODH, RANBP1, RIMBP3, RIMBP3B, RIMBP3C, RTL10, RTN4R, SCARF2, SDF2L1, SEPTIN5, SERPIND1, SLC25A1, SLC7A4, SNAP29, TANGO2, TBX1, THAP7, TMEM191B, TMEM191C, TRMT2A, TUBA8, TXNRD2, UBE2L3, UFD1, USP18, YDJC, ZDHHC8, ZNF74

Column: pgen.1010780.s009.xlsx-PGC-Second_gene; pgen.1010780.s009.xlsx-BMI-Second_gene; pgen.1010780.s009.xlsx-IQ-Second_gene; pgen.1010780.s009.xlsx-SCZ-Second_gene
Genes (56): AIFM3, ARVCF, C22orf39, CCDC116, CCDC188, CDC45, CLDN5, CLTCL1, COMT, CRKL, DGCR2, DGCR6, DGCR6L, DGCR8, ESS2, GGTLC3, GNB1L, GSC2, HIC2, HIRA, KLHL22, LOC102724197, LRRC74B, LZTR1, MED15, MRPL40, P2RX6, PI4KA, PPIL2, PRODH, RANBP1, RIMBP3, RIMBP3B, RIMBP3C, RTL10, RTN4R, SCARF2, SDF2L1, SEPTIN5, SERPIND1, SLC25A1, SLC7A4, SNAP29, TANGO2, TBX1, THAP7, TMEM191B, TMEM191C, TRMT2A, TXNRD2, UBE2L3, UFD1, USP18, YDJC, ZDHHC8, ZNF74

Column: pgen.1010780.s008.xlsx-PGC-First_gene; pgen.1010780.s008.xlsx-BMI-First_gene; pgen.1010780.s008.xlsx-IQ-First_gene; pgen.1010780.s008.xlsx-SCZ-First_gene
Caption: respect to coding-coding pairs, which may have implications for future genetic studies of IQ (**S1**)  Pairwise and single predictive model qualities for 16p11.2 genes.Four different model sets were created for SNP overlap (ASD and bipolar used the same PGC panel). For each pair of genes, the median of prediction qualities (R2) among tissues along with the number of tissues for which predictive models are available (which can be zero) are noted. These are compared to single-gene predictive model qualities and coding/noncoding genes are annotated.(XLSX)  Click here for additional data file
Genes (40): ALDOA, ASPHD1, BOLA2, BOLA2B, C16orf54, CD2BP2, CDIPT, CORO1A, DOC2A, FIMP1, GDPD3, HIRIP3, INO80E, KCTD13, KIF22, MAPK3, MAZ, MVP, MYL11, NPIPB11, NPIPB12, NPIPB13, PAGR1, PPP4C, PRRT2, QPRT, SEZ6L2, SLX1A, SLX1B, SPN, SULT1A3, SULT1A4, TAOK2, TBC1D10B, TBX6, TLCD3B, TMEM219, YPEL3, ZG16, ZNF48

Column: pgen.1010780.s008.xlsx-PGC-Second_gene; pgen.1010780.s008.xlsx-BMI-Second_gene; pgen.1010780.s008.xlsx-IQ-Second_gene; pgen.1010780.s008.xlsx-SCZ-Second_gene
Genes (40): ALDOA, ASPHD1, BOLA2, BOLA2B, C16orf54, CD2BP2, CDIPT, CORO1A, DOC2A, FIMP1, GDPD3, HIRIP3, INO80E, KCTD13, KIF22, MAPK3, MAZ, MVP, MYL11, NPIPB12, NPIPB13, PAGR1, PPP4C, PRRT2, QPRT, SEPTIN1, SEZ6L2, SLX1A, SLX1B, SPN, SULT1A3, SULT1A4, TAOK2, TBC1D10B, TBX6, TLCD3B, TMEM219, YPEL3, ZG16, ZNF48

Column: pgen.1010780.s012.xlsx-ASD_16p11_2-gene_name; pgen.1010780.s012.xlsx-IQ_16p11_2-gene_name
Caption: dbGAP (https://www.ncbi.nlm.nih.gov/projects/gap/cgi-bin/study.cgi?study_id=phs000424.v8.p2). Summary statistics from association studies performed in this article are located in **S5**  Single gene associations with five neurobehavioral traits.Genes are listed in order of MultiXcan/S-MultiXcan p-values and genes significant based on a permutation-based threshold are highlighted.(XLSX)  Click here for additional data file
Genes (39): ALDOA, ASPHD1, BOLA2, BOLA2B, C16orf54, CD2BP2, CDIPT, CORO1A, DOC2A, GDPD3, HIRIP3, INO80E, KCTD13, KIF22, MAPK3, MVP, MYL11, NPIPB11, NPIPB12, NPIPB13, PAGR1, PPP4C, PRRT2, QPRT, SEPTIN1, SEZ6L2, SLX1A, SLX1B, SPN, SULT1A3, SULT1A4, TAOK2, TBC1D10B, TBX6, TLCD3B, TMEM219, YPEL3, ZG16, ZNF48

Column: pgen.1010780.s012.xlsx-Bipolar_16p11_2-gene_name
Genes (106): ALDOA, APOBR, ARMC5, ASPHD1, ATP2A1, ATXN2L, BCKDK, BCL7C, BOLA2, C16orf54, CD19, CD2BP2, CDIPT, CFAP119, CLN3, CORO1A, COX6A2, CTF1, DCTPP1, DOC2A, EIF3C, EIF3CL, FBRS, GDPD3, GSG1L, HIRIP3, HSD3B7, IL27, INO80E, ITGAD, ITGAL, ITGAM, ITGAX, KAT8, KATNIP, KCTD13, KRABD5, LAT, MAPK3, MVP, MYL11, NFATC2IP, NPIPB11, NPIPB12, NPIPB13, NPIPB6, NPIPB7, NPIPB8, NPIPB9, NUPR1, PAGR1, PHKG2, PPP4C, PRR14, PRRT2, PRSS36, PRSS53, PRSS8, PYCARD, PYDC1, QPRT, RABEP2, RNF40, RUSF1, SBK1, SEPHS2, SEPTIN1, SETD1A, SEZ6L2, SGF29, SH2B1, SLC5A2, SLX1A, SLX1B, SPNS1, SRCAP, STX1B, STX4, SULT1A1, SULT1A2, SULT1A3, SULT1A4, TAOK2, TBC1D10B, TBX6, TGFB1I1, TLCD3B, TMEM219, TMEM265, TP53TG3D, TRIM72, TUFM, VKORC1, XPO6, YPEL3, ZNF48, ZNF646, ZNF668, ZNF688, ZNF689, ZNF747, ZNF764, ZNF768, ZNF771, ZNF785, ZNF843

Column: pgen.1010780.s012.xlsx-Schizophrenia_16p11_2-gene_name
Genes (35): ALDOA, ASPHD1, BOLA2, C16orf54, CD2BP2, CDIPT, CORO1A, DOC2A, GDPD3, HIRIP3, INO80E, KCTD13, MAPK3, MVP, MYL11, NPIPB11, NPIPB12, NPIPB13, PAGR1, PPP4C, PRRT2, QPRT, SEPTIN1, SEZ6L2, SLX1A, SLX1B, SULT1A3, SULT1A4, TAOK2, TBC1D10B, TBX6, TLCD3B, TMEM219, YPEL3, ZNF48

Column: pgen.1010780.s012.xlsx-BMI_16p11_2-gene_name
Genes (38): ALDOA, ASPHD1, BOLA2, BOLA2B, C16orf54, CD2BP2, CDIPT, CORO1A, DOC2A, GDPD3, HIRIP3, INO80E, KCTD13, KIF22, MAPK3, MVP, MYL11, NPIPB11, NPIPB12, NPIPB13, PPP4C, PRRT2, QPRT, SEPTIN1, SEZ6L2, SLX1A, SLX1B, SPN, SULT1A3, SULT1A4, TAOK2, TBC1D10B, TBX6, TLCD3B, TMEM219, YPEL3, ZG16, ZNF48

Column: pgen.1010780.s012.xlsx-ASD_22q11_2-gene_name
Genes (53): AIFM3, ARVCF, C22orf39, CCDC116, CCDC188, CDC45, CLDN5, CLTCL1, COMT, CRKL, DGCR2, DGCR6, DGCR6L, DGCR8, ESS2, GNB1L, GSC2, HIC2, HIRA, KLHL22, LOC102724197, LRRC74B, LZTR1, MED15, MRPL40, P2RX6, PI4KA, PPIL2, PRODH, RANBP1, RIMBP3C, RTL10, RTN4R, SCARF2, SDF2L1, SERPIND1, SLC25A1, SLC7A4, SNAP29, TANGO2, TBX1, THAP7, TMEM191B, TMEM191C, TRMT2A, TUBA8, TXNRD2, UBE2L3, UFD1, USP18, YDJC, ZDHHC8, ZNF74

Column: pgen.1010780.s012.xlsx-Bipolar_22q11_2-gene_name; pgen.1010780.s012.xlsx-Schizophrenia_22q11_2-gene_name
Genes (51): AIFM3, ARVCF, C22orf39, CCDC116, CCDC188, CLDN5, CLTCL1, COMT, CRKL, DGCR2, DGCR6, DGCR6L, DGCR8, ESS2, GNB1L, HIC2, HIRA, KLHL22, LOC102724197, LRRC74B, LZTR1, MED15, MRPL40, P2RX6, PI4KA, PPIL2, PRODH, RANBP1, RTL10, RTN4R, SCARF2, SDF2L1, SEPTIN5, SERPIND1, SLC25A1, SLC7A4, SNAP29, TANGO2, TBX1, THAP7, TMEM191B, TMEM191C, TRMT2A, TUBA8, TXNRD2, UBE2L3, UFD1, USP18, YDJC, ZDHHC8, ZNF74

Column: pgen.1010780.s012.xlsx-BMI_22q11_2-gene_name
Genes (48): AIFM3, ARVCF, C22orf39, CCDC116, CCDC188, CDC45, CLDN5, CLTCL1, COMT, CRKL, DGCR2, DGCR6, DGCR6L, DGCR8, GNB1L, HIC2, KLHL22, LOC102724197, LRRC74B, LZTR1, MED15, MRPL40, P2RX6, PI4KA, PPIL2, PRODH, RANBP1, RIMBP3C, RTN4R, SCARF2, SDF2L1, SEPTIN5, SERPIND1, SLC25A1, SLC7A4, SNAP29, TANGO2, TBX1, THAP7, TMEM191C, TRMT2A, TUBA8, TXNRD2, UBE2L3, USP18, YDJC, ZDHHC8, ZNF74

Column: pgen.1010780.s012.xlsx-IQ_22q11_2-gene_name
Genes (54): AIFM3, ARVCF, C22orf39, CCDC116, CCDC188, CDC45, CLDN5, CLTCL1, COMT, CRKL, DGCR2, DGCR6, DGCR6L, DGCR8, ESS2, GNB1L, GSC2, HIC2, HIRA, KLHL22, LOC102724197, LRRC74B, LZTR1, MED15, MRPL40, P2RX6, PI4KA, PPIL2, PRODH, RANBP1, RIMBP3C, RTL10, RTN4R, SCARF2, SDF2L1, SEPTIN5, SERPIND1, SLC25A1, SLC7A4, SNAP29, TANGO2, TBX1, THAP7, TMEM191B, TMEM191C, TRMT2A, TUBA8, TXNRD2, UBE2L3, UFD1, USP18, YDJC, ZDHHC8, ZNF74
